Paper: PMC11348074
Gene lists read by software from the paper's tables and supplementary files (Rummagene). Names were converted to human gene symbols, whatever the organism studied; row order is not kept.

Column: ADVS-11-2404355-s001.pdf-2-Gene_rm
Genes (12): POU5F1B, AFP, PAX6, DCN, DCX, CDH1, COL1A1, GATA1, SOX7, NANOG, PODXL, SOX2
